Source: Rummagene, which extracts columns of genes from supplementary tables. Genes are given as human symbols even where the study used another organism, and not in the table's order.

Genes (8): CBS, CXCL8, FAP, HGF, IL6, MPST, STAT3, TST
Column: cells-15-00167.nxml-Table_1-Gene

Paper: PMC12839146
